Paper: PMC13517971
Source: Rummagene, which extracts columns of genes from supplementary tables. Genes are given as human symbols even where the study used another organism, and not in the table's order.

Column: TPJ-127-0-s001.xlsx-Table_of_Contents-Supplementary_Tables_-_Transcriptome-_wide_identification_of_GmJAG1_target_genes_in_soybean_leaf_development
Genes (19): FAU, HTR1E, PSMD1, RPS13, RPS15, RPS16, RPS17, RPS18, RPS19, RPS20, RPS21, RPS23, RPS24, RPS25, RPS26, RPS27, RPS28, RPS29, RPS5
